Paper: PMC9177640
Source: Rummagene, which extracts columns of genes from supplementary tables. Genes are given as human symbols even where the study used another organism, and not in the table's order.

Column: HUMU-43-950-s001.xlsx-S1-TABLE_S1_Inherited_Cancer_and_Bone_Marrow_Failure_Susceptibility_and_Clonal_Hematopoiesis_Genes_n_144_Captured_and_Analyzed_for_this_Study
Caption: capture of 144 inherited cancer, clonal hematopoiesis, and bone marrow failure disorder genes (Table **S1**)  Supporting information  Click here for additional data file
Genes (24): ACD, AKT1, ALAS2, ANKRD26, APC, ASXL1, ATM, BAP1, BLM, BMPR1A, BRAF, BRCA1, BRCA2, BRIP1, CALR, CARD11, CBL, CDH1, CDK4, CDKN2A, CEBPA, CFHR3, CHEK2, CSF3R

Column: HUMU-43-950-s001.xlsx-S1-Unnamed_1
Caption: capture of 144 inherited cancer, clonal hematopoiesis, and bone marrow failure disorder genes (Table **S1**)  Supporting information  Click here for additional data file
Genes (24): CTC1, CTLA4, CTNNB1, CXCR4, DDX41, DICER1, DKC1, DNAJC21, DNMT3A, ELANE, EPCAM, ERCC4, ETV6, FANCA, FANCB, FANCC, FANCD2, FANCE, FANCF, FANCG, FANCI, FANCL, FANCM, FAS

Column: HUMU-43-950-s001.xlsx-S1-Unnamed_2
Caption: capture of 144 inherited cancer, clonal hematopoiesis, and bone marrow failure disorder genes (Table **S1**)  Supporting information  Click here for additional data file
Genes (24): FH, G6PC3, GATA1, GATA2, GFI1, GP1BA, HAX1, HOXA11, HRAS, IKZF1, ITGA2B, JAK2, KDM1A, KIT, KLHL6, KRAS, MAP2K1, MAX, MEN1, MET, MLH1, MPL, MSH2, MSH6

Column: HUMU-43-950-s001.xlsx-S1-Unnamed_3
Caption: capture of 144 inherited cancer, clonal hematopoiesis, and bone marrow failure disorder genes (Table **S1**)  Supporting information  Click here for additional data file
Genes (24): MUTYH, MYH9, MYSM1, NAF1, NBN, NF1, NHP2, NOP10, NRAS, PALB2, PARN, PAX5, PDGFRA, PIK3CA, PMS2, POLD1, POLE, POT1, PRF1, PTCH1, PTEN, PTPN11, PTPRJ, RAD51

Column: HUMU-43-950-s001.xlsx-S1-Unnamed_4
Caption: capture of 144 inherited cancer, clonal hematopoiesis, and bone marrow failure disorder genes (Table **S1**)  Supporting information  Click here for additional data file
Genes (24): RAD51C, RAD51D, RBM8A, RET, RIT1, RPL11, RPL15, RPL26, RPL35A, RPL5, RPS10, RPS19, RPS24, RPS26, RPS7, RTEL1, RUNX1, SAMD9, SAMD9L, SBDS, SBF2, SDHA, SDHAF2, SDHB

Column: HUMU-43-950-s001.xlsx-S1-Unnamed_5
Caption: capture of 144 inherited cancer, clonal hematopoiesis, and bone marrow failure disorder genes (Table **S1**)  Supporting information  Click here for additional data file
Genes (23): SDHC, SDHD, SEC23B, SLX4, SMAD4, SRP72, STK11, SUFU, TCIRG1, TERT, TET2, TINF2, TMEM127, TP53, TUBB1, UBE2T, USB1, VHL, VPS45, WAS, WRAP53, WT1, XRCC2

Column: HUMU-43-950-s001.xlsx-S3-Unnamed_1
Caption: capture of 144 inherited cancer, clonal hematopoiesis, and bone marrow failure disorder genes (Table **S1**)  Supporting information  Click here for additional data file
Genes (35): ADAMTS13, ANKRD26, ATM, BLM, BRCA1, BRCA2, BRIP1, CHEK2, CTC1, DDX41, ETV6, FANCA, FANCL, FH, G6PC3, GATA2, HAX1, IKZF1, MEN1, MPL, MSH6, MUTYH, NBN, PALB2, PARN, PMS2, PRF1, PTCH1, RBM8A, RTEL1, SAMD9, SBDS, SDHC, TERT, TUBB1

Column: HUMU-43-950-s001.xlsx-S6-Unnamed_1
Caption: capture of 144 inherited cancer, clonal hematopoiesis, and bone marrow failure disorder genes (Table **S1**)  Supporting information  Click here for additional data file
Genes (8): ATM, BRCA1, BRCA2, CTC1, DDX41, SBDS, TERT, TP53
